Paper: PMC4521675
Gene lists read by software from the paper's tables and supplementary files (Rummagene). Names were converted to human gene symbols, whatever the organism studied; row order is not kept.

Column: dddt-9-3885.nxml--Batch
Caption: India at different amplitudes, times, and temperatures according the experimental combinations of Box-Behnken design (**Table 1**)  Experimental variables and the observed response values for sertraline hydrochloride liposomes according to Box-Behnken designX1(°C)F1F2F3F4F5F6F7F8F9F10F11F12F13F14F15
Genes (10): F2, F5, F12, F3, F7, ATP5PF, F10, F11, F9, F8
